Gene lists read by software from the paper's tables and supplementary files (Rummagene). Names were converted to human gene symbols, whatever the organism studied; row order is not kept.

Genes (7): CDKN1B, FOXO1, PDPK1, PIK3R1, PTK2, SGK3, SRC
Column: jcav13p0325.nxml--Gene_name
Caption: (wcgene Biotech, Shanghai, China) used in this study are listed in Table 1 and **2**  Primer sequences of mRNAs used for reverse transcription‑quantitative PCRPTK2PIK3R1SRCSGK3FOXO1CDKN1BPDPK1

Paper: PMC8692678
